Paper: PMC8751980
Source: Rummagene, which extracts columns of genes from supplementary tables. Genes are given as human symbols even where the study used another organism, and not in the table's order.

Column: v1.xml-Table_1-Protein_Name
Genes (52): ABHD17A, AGPAT1, AP2M1, ARL6IP6, AUP1, BET1, CD58, CD63, CDKAL1, CKAP4, CLPTM1, CMTM3, CYB5B, EBP, GLCE, H1-2, ITM2C, LAPTM4A, LMF2, MBOAT7, MRPS18B, NOL6, NOMO2, NRSN2, NUP155, OSTC, PIP4P1, PTDSS1, PTRH2, PTTG1IP, RCE1, RER1, RHBDD2, RPL36, RRP9, SCAMP1, SLC30A7, SLC4A7, SNU13, SOAT1, SPRY4, SRPRB, TBL2, TMED1, TMEM179B, TMEM192, TMEM222, TMT1B, TSPAN6, TUBA1B, TUBB4B, ZDHHC6

Column: v1.xml-Table_3-Unnamed_1
Genes (26): ADAM17, ASAH1, BRI3BP, CD58, CKAP4, CMTM6, DHCR24, ERGIC1, ERGIC3, GAPDH, GPX8, IGF2R, ITGA6, ITGB4, M6PR, MREG, NPC1, PIP4P1, PSEN1, RER1, SURF4, THEM6, TMED1, TMEM192, TMEM97, TMX3
